Paper: PMC12184497
Source: Rummagene, which extracts columns of genes from supplementary tables. Genes are given as human symbols even where the study used another organism, and not in the table's order.

Column: pnas.2424985122.sd01.xlsx-sigResistantData-gene
Genes (747): A1BG, ACBD3, ACBD6, ACSL4, ACTR8, ACVR1, AEBP2, AGFG1, AGGF1, AGO2, AHR, AHSA1, AIP, ALDH3B1, AMOTL2, ANAPC15, ANAPC16, ANKRD27, ANKRD49, ANKRD52, ANP32E, AP1B1, AP1G1, AP2M1, APC, APLP1, APOF, ARF1, ARHGAP17, ARHGDIA, ARHGEF1, ARHGEF2, ARID1A, ARID1B, ARID4A, ARNT, ASAP2, ASB7, ASH1L, ATF7IP, ATG10, ATG101, ATG14, ATG16L1, ATG5, ATG7, ATG9A, ATP5F1B, ATP5F1D, ATP5PO, ATRX, ATXN2L, ATXN7L3, AZIN1, B4GALT7, BACH1, BACH2, BAG6, BAP1, BAZ1A, BBX, BCAP31, BCL9L, BIRC2, BMPR1A, BRD1, BRPF1, BSG, BTAF1, C10orf88, C12orf43, C19orf18, C1orf35, C2CD5, CAB39, CABLES1, CAMLG, CAPN1, CARD10, CARNMT1, CBLL1, CBX3, CCDC117, CCDC43, CCNC, CCNT2, CCNYL1, CDC42EP1, CDC42SE2, CDC5L, CDK17, CDK5RAP2, CDKN1A, CDKN1B, CDKN1C, CDKN2AIP, CDKN2C, CDX1, CEBPB, CEBPE, CELF1, CEMIP2, CENPE, CEP135, CFAP36, CFAP47, CFL1, CHD8, CHP1, CLIP3, CLPB, CLTA, CNEP1R1, CNIH1, CNOT9, CNPPD1, COG5, COG7, COL4A6, COPE, CORO1B, COX10, COX15, COX20, COX6B1, COXFA4L3, CPEB4, CPSF7, CRAMP1, CREM, CRTC2, CRTC3, CSK, CSNK2A1, CT55, CUL5, CUX1, CYB5R4, CYLD, CYRIB, DAZAP2, DBNL, DBR1, DDRGK1, DDX39B, DDX46, DERL2, DHODH, DHRS7B, DIDO1, DLD, DLL3, DMKN, DNAAF3, DNAJA2, DNAJC11, DNAJC21, DNAJC24, DNTTIP1, DOT1L, DPH1, DPH6, DPM1, DPM3, DPY19L1, DROSHA, DYM, DYRK1A, EARS2, EDF1, EED, EI24, EIF3E, EIF3F, EIF3K, EIF4ENIF1, ELOA, EP300, ETV2, ETV6, EVX1, FAM168A, FAM168B, FAM204A, FAM220A, FAR1, FASTKD2, FBXL5, FBXO11, FBXO7, FBXW7, FGF4, FH, FHIP2A, FHL2, FIBP, FJX1, FKBP3, FKBP9, FKBPL, FLCN, FMNL3, FOSL2, FRMD6, FTSJ1, FXYD1, FXYD3, FXYD5, FZR1, G3BP2, GALNT2, GATA2, GATA6, GCAT, GCC1, GCSH, GET1, GET3, GET4, GGA1, GGCT, GLI3, GLIS3, GNA11, GNAQ, GNPNAT1, GNPTAB, GOSR1, GOT2, GPAA1, GPALPP1, GPATCH8, GPER1, GRAMD1A, GRID2IP, GSK3A, GSKIP, GTF3C1, GTPBP10, H1-5, HAX1, HBP1, HCFC2, HEATR4, HIF1AN, HIVEP2, HK2, HNRNPD, HNRNPM, HOXA1, HOXA10, HOXA13, HOXA3, HOXA7, HOXA9, HPS6, HSPA4, HSPA8, HTT, IBA57, IER5, IFNL1, IFRD1, IFT43, IGSF23, IKZF1, IL1R1, IL1RAP, IL31, IL6R, IL6ST, IMMT, ING5, INMT, INO80, INO80E, IP6K2, IPMK, IPO4, IPO7, IPO8, IQGAP1, IRAK1, IREB2, ISCA2, ITGB8, ITPKC, JAK1, JMJD6, JTB, JUNB, KAT6A, KAT6B, KAT7, KCNA7, KCNJ4, KCTD3, KDM2B, KDM3B, KDM8, KHDC4, KHNYN, KIDINS220, KIR3DL2, KIRREL1, KLC3, KLF5, KLHL7, KMT2A, KMT2D, KPNA4, L2HGDH, LAMTOR2, LAMTOR4, LARP1, LARP4, LATS2, LCMT1, LDLRAP1, LGALS14, LGALS16, LGI4, LILRA5, LINS1, LIPT1, LIPT2, LMO4, LPCAT3, LRIG1, LRRC41, LRRC42, LRRC8A, LSM12, LZTR1, MACC1, MAFK, MAGEA1, MAGI1, MAP2K3, MAP2K6, MAPK14, MATCAP2, MAX, MBD3, MBNL1, MBTD1, MCUR1, MEAF6, MECR, MED12, MED16, MED25, MED29, MEN1, METTL23, METTL26, METTL5, MFNG, MIDEAS, MINDY4, MIS18A, MLF2, MLLT1, MLLT10, MMP11, MNAT1, MNT, MOV10, MPDU1, MPDZ, MPRIP, MRPS33, MRTFA, MTA1, MTHFD1, MTMR10, MYD88, MYNN, MYO1G, N4BP1, NAA20, NAA60, NCOA3, NCOR2, NDOR1, NDUFA13, NDUFAF3, NDUFC2, NDUFS5, NDUFS8, NDUFV1, NEK7, NEO1, NF1, NF2, NFIB, NFKB2, NFKBIA, NFRKB, NIBAN2, NIPBL, NLRP5, NME8, NMT1, NOD1, NPAP1, NPAS1, NPC1L1, NPVF, NPY, NRBP1, NSUN2, NSUN3, NUDT1, NUFIP2, OCIAD1, ODR4, OGA, OGT, OLA1, OSBPL11, OTUD5, OTUD6B, OVOL3, P4HB, PACS1, PAPOLA, PCGF1, PDCD10, PDCD5, PDLIM7, PDXP, PEPD, PEX19, PGAP2, PGLS, PGM3, PHF3, PHF6, PIAS1, PIAS3, PIAS4, PICALM, PICK1, PIGA, PIGB, PIGF, PIGH, PIGK, PIGL, PIGM, PIGO, PIGQ, PIGV, PIGW, PINLYP, PINX1, PITPNB, PIWIL3, PKD1L1, PLCG1, PLEKHG2, PLEKHO1, POGK, POTEI, PPAT, PPCDC, PPCS, PPIH, PPIP5K1, PPM1F, PPM1G, PPME1, PPP1R12C, PPP1R13B, PPP1R37, PPP2R1A, PPP2R2A, PPP2R2D, PPP2R3C, PPP2R5B, PPP3R1, PPP5C, PPP6R1, PPP6R3, PPRC1, PRDM1, PRDM15, PREP, PRKDC, PRR15, PSD3, PSIP1, PSMF1, PTAR1, PTBP1, PTGIR, PTK2B, PTPN12, PTPN14, PTPN21, PTPRE, PURB, PVR, PYM1, RAB1A, RAB1B, RAB36, RABL6, RALGAPB, RAMP3, RANBP2, RAP2C, RAPGEF5, RASGEF1C, RASGRP4, RB1, RB1CC1, RBFA, RBFOX2, RBL2, RBM10, RBM41, RBMS1, RDH13, RELB, RGMB, RGP1, RGR, RIC1, RIC8A, RING1, RLF, RLIM, RMND1, RNASEH2A, RNASEH2B, RNASEH2C, RNF126, RNF146, RNF175, RNF185, RNF215, RNF7, RPE, RPUSD4, RRAGC, RTN4IP1, RYBP, SACM1L, SAFB2, SAMD1, SAR1A, SATB2, SAV1, SBF1, SBSN, SCN1B, SCO2, SCYL1, SDHAF1, SDHB, SDHC, SDR39U1, SEC14L1, SEC23IP, SEL1L, SENP1, SENP3, SENP5, SERBP1, SERP1, SETDB1, SGF29, SGK1, SIAH1, SIPA1, SIRT1, SIX5, SLC1A5, SLC25A11, SLC25A19, SLC25A3, SLC30A1, SLC30A6, SLC33A1, SLC3A2, SLC7A10, SLC7A5, SLK, SLTM, SMAD1, SMAD4, SMAD5, SMARCD2, SMCHD1, SMTN, SNX10, SNX20, SOD2, SOX7, SP8, SPEN, SPPL3, SPRED3, SPRY2, SPTBN1, SPTY2D1, SREBF2, SREK1, SRRM5, SSRP1, ST3GAL5, STAG2, STAT3, STIP1, STON2, SUFU, SUMO2, SUMO3, SURF4, SYAP1, SYCN, SYNE1, SYT5, TADA2A, TANGO2, TBC1D4, TBK1, TBL1XR1, TBPL1, TBX20, TCOF1, TFB1M, TFPT, TGFA, TGFBR3, THAP8, TIAL1, TIPARP, TLE3, TM9SF3, TMEM131, TMEM134, TMEM160, TMEM201, TMEM230, TMEM41B, TNFAIP3, TNFRSF21, TNIP1, TNK2, TNNI3, TNNT1, TNPO2, TOP1, TPT1, TRAF3, TRAPPC1, TRAPPC12, TRAPPC13, TRAPPC4, TRAPPC8, TRIL, TRIM24, TRIM26, TRIM28, TRIOBP, TRMU, TRPT1, TSC22D2, TSPAN10, TTC17, TXNL4B, TYROBP, U2SURP, UBA5, UBE2F, UBE2G2, UBE2J1, UBE2M, UBE3A, UBE3D, UBR5, UBXN7, UCHL5, UFC1, UFL1, UFSP2, UHRF1, UNC50, UPB1, UQCRC1, USF2, USP10, USP16, USP34, USP48, VARS2, VEZF1, VMP1, VOPP1, VSTM1, VSTM2B, WASL, WDR4, WDR62, WDR83, WNK1, WTIP, WWC1, XPNPEP1, XPOT, YAF2, YME1L1, YWHAH, YY1, ZBTB1, ZBTB17, ZBTB7A, ZBTB7B, ZC3H4, ZDHHC24, ZFAT, ZFP64, ZFPL1, ZIC2, ZNF222, ZNF229, ZNF236, ZNF302, ZNF316, ZNF35, ZNF382, ZNF384, ZNF507, ZNF518B, ZNF529, ZNF541, ZNF550, ZNF562, ZNF579, ZNF628, ZNRD2, ZRANB2, ZSCAN5A, ZSWIM6

Column: pnas.2424985122.sd01.xlsx-sigSensitizerData-gene
Genes (287): ABCC5, ACACA, ACSL3, ADA, ADAM33, AHCYL1, AHDC1, AKAP13, AKIRIN1, ALAS1, ANKRD53, AP2A1, AP2A2, APMAP, ARF6, ARHGEF12, ARID2, ASXL1, ATMIN, ATP13A1, ATXN1, AXIN1, BCL6, BHLHE40, BICC1, BMPR2, BORCS5, BORCS6, BPIFA3, BRD2, BTG1, C20orf144, C6orf136, CCAR2, CCDC166, CCDC6, CCM2L, CCNC, CCND3, CCNE1, CCNE2, CD81, CDC50A, CDCP1, CDH6, CDK2, CDK4, CDK5RAP1, CENPB, CEP104, CHD6, CHD7, CNOT4, CNOT6L, CNPY2, COP1, CREBBP, CSNK2A1, CTSF, DDA1, DDX17, DENND4A, DET1, DHRS13, DNAAF9, DNAJB11, EFCAB5, EGLN1, EHBP1, EHMT2, EIF4A2, EPB41L1, EPC1, EPG5, EPHA2, FAM186B, FBXO22, FGFR1, FTSJ1, FZR1, GCN1, GDAP1L1, GHRH, GLIS3, GNAI3, GNB1, GPC2, GRB7, GSS, H3C2, HCK, HDLBP, HERC4, HIC2, HIPK1, HK1, HM13, HNRNPUL1, HSPA13, IFI6, IKBKG, IL1R1, IL1RAP, IL6, ILK, ING3, IRAK1, IRAK4, ISL2, ITCH, ITGB1, ITGB8, JADE3, KCNK2, KCTD5, KDSR, KHDRBS1, KIF2A, KLHL10, KLHL20, KLHL7, KRTAP4-11, LAMA5, LDB1, LIG1, LMBRD1, LRRC1, LSM1, LSM14A, LYPLA1, LYRM9, MAGEA10, MAPKAP1, MARK2, MBD2, MBTPS1, MBTPS2, MCM9, MED1, MED15, MED16, MED23, MED24, MED25, MIDN, MKLN1, MMACHC, MRS2, MSI2, MTR, MUC1, MUS81, MYBL2, MYCBP2, MYLK2, MYO18A, MYO3A, NAA10, NANS, NAPB, NBL1, NCOA6, NDC1, NDRG3, NF2, NFYA, NLK, NPTN, NSFL1C, NUDCD2, OGFR, P2RY6, PAN2, PASD1, PEX10, PHF10, PHF20L1, PHF23, PLAGL2, PLCB1, PLPP7, PNRC1, POFUT1, PPARG, PPIP5K2, PPP4R2, PRDM2, PRPS1, PRR12, PTCD2, PTGIS, PTP4A1, PTPN2, QRICH1, RAB10, RAB18, RABGEF1, RAD54L2, RAP1GDS1, RBM26, RBM4, RHOB, RICTOR, RNASEH2C, RNF214, RNF41, ROCK2, RSBN1L, RSU1, RUNX3, SAMHD1, SAV1, SCAF8, SCARF1, SCLY, SDF2, SEC11A, SEC23B, SERINC3, SEZ6, SGK2, SH3BP4, SH3GLB1, SIGLEC1, SIK3, SIN3B, SIRPG, SKP2, SLC10A4, SLC25A36, SLC39A1, SLC4A7, SLC52A3, SLC9A8, SMARCC1, SMG8, SMS, SNTA1, SOCS3, SOX12, SPRING1, SRGAP1, SRPK1, ST6GALNAC4, STK35, STK40, STT3B, SULF2, TANC2, TEAD1, TENT5A, TGFB1, TGFBR1, TGFBR2, TGIF1, TGM6, TNFAIP3, TRAF4, TRIM11, TSC22D1, UBE2Q1, UBFD1, UCHL3, UNC119, UPF3B, UQCC1, USP6NL, VSTM2L, WDR81, WDR91, WFDC3, XPO6, XRCC1, YAP1, YWHAB, YWHAE, YWHAG, YWHAQ, YWHAZ, ZBTB43, ZC3H7A, ZMYM4, ZNF217, ZNF233, ZNF460, ZNFX1, ZYX

Column: pnas.2424985122.sd04.xlsx-Shared_resistance_hits-H838_SKMES1
Genes (39): ACVR1, AGO2, ANKRD52, ATG10, ATG14, ATXN7L3, BIRC2, BRPF1, CDKN1A, CDKN2C, CRTC2, CRTC3, DERL2, EED, FAM168B, FBXO11, GATA2, KHNYN, LATS2, LMO4, MLLT1, NEO1, PAPOLA, PIGA, PIGB, PIGH, PIGM, PIGO, PIGQ, PSMF1, PYM1, RB1CC1, RGMB, RGP1, SMAD4, SMAD5, SURF4, TNFAIP3, UBXN7

Column: pnas.2424985122.sd04.xlsx-Shared_resistance_hits-HCC44_SKMES1
Genes (15): AHSA1, AIP, COX15, CPEB4, KDM3B, PPM1F, RBM10, RLF, SETDB1, SPPL3, STAG2, STIP1, UBA5, USP34, ZNF579

Column: pnas.2424985122.sd04.xlsx-Shared_resistance_hits-SKMES1_H1373_Chen_et_al
Genes (15): ALDH3B1, ATXN2L, CUX1, DROSHA, GTF3C1, JAK1, LSM12, NRBP1, PPAT, PPP2R1A, PTAR1, PTPN12, SACM1L, SENP3, TSC22D2

Column: pnas.2424985122.sd04.xlsx-Shared_resistance_hits-HCC44_H1373_Chen_et_al
Genes (9): CAB39, EIF3E, IL1R1, MED12, MED16, MED29, NIPBL, OVOL3, SLC1A5

Column: pnas.2424985122.sd04.xlsx-Shared_sensitivity_hits-H838_SKMES1
Genes (21): AP2A1, CCND3, CNOT4, COP1, DENND4A, DET1, HM13, IL1R1, MTR, NANS, NCOA6, NSFL1C, PHF20L1, PRPS1, QRICH1, RAB10, SIK3, SKP2, SLC39A1, WDR81, XRCC1
